Paper: PMC10863171
Source: Rummagene, which extracts columns of genes from supplementary tables. Genes are given as human symbols even where the study used another organism, and not in the table's order.

Column: 40170_2023_326_MOESM2_ESM.xlsx-Table_S1_siRNA_Library-Gene_Symbol
Genes (487): ABCC1, ABCC10, ABCC12, ABCC2, ABCC3, ABCC4, ABCC5, ABCC6, ABCC8, ABCC9, ACAA1, ACAA2, ACACA, ACACB, ACADL, ACADM, ACADS, ACADSB, ACADVL, ACAT1, ACAT2, ACLY, ACO1, ACOT12, ACOT2, ACOT4, ACOT6, ACOT7, ACOT8, ACOT9, ACOX1, ACOX2, ACOX3, ACSBG1, ACSBG2, ACSL1, ACSL3, ACSL4, ACSL5, ACSL6, ACSM1, ACSM3, ACSS1, ACSS2, AHCY, AKT1, AKT1S1, AKT2, AKT3, ALDH2, ALDOA, ALDOB, ALDOC, ALG1, ALG10B, ALG11, ALG12, ALG13, ALG14, ALG2, ALG3, ALG5, ALG6, ALG8, ALG9, ARHGEF9, ATP5F1A, ATP5F1B, ATP5F1C, ATP5F1D, ATP5F1E, ATP5MC1, ATP5MC2, ATP5MC3, ATP5ME, ATP5MF, ATP5MG, ATP5PB, ATP5PD, ATP5PF, ATP5PO, ATPAF1, ATPAF2, B4GALT1, B4GALT2, B4GALT3, B4GALT5, B4GALT6, B4GALT7, BDH1, BDH2, BORCS8-MEF2B, CAD, CLCN1, CLCN2, CLCN3, CLCN4, CLCN5, CLCN6, CLCN7, CLCNKA, CLCNKB, COX4I1, COX4I2, COX5A, COX5B, COX6A1, COX6A2, COX6C, COX7A1, COX7A2, COX7B, COX7B2, COX7C, COX8A, COX8C, CPT1A, CPT1B, CPT1C, CPT2, CRAT, CROT, CS, CXCR4, CYC1, CYCS, DECR1, DECR2, DHCR7, DHRS1, DHRS13, DHRS3, DHRS4, DHRS7, DHRS7B, DHRS9, DHRSX, DHTKD1, DLAT, DLD, DMAC2L, ECHS1, EDEM1, EDEM2, EDEM3, EIF4EBP1, ELOA, ELOB, ENO1, ENO2, ENO3, EPHB2, FA2H, FAAH, FABP1, FABP12, FABP2, FABP3, FABP4, FABP6, FABP7, FADS1, FADS2, FADS3, FADS6, FASN, FBP1, FBP2, FH, FLAD1, FLVCR1, G6PC1, G6PC2, G6PC3, G6PD, GAPDH, GCK, GFOD1, GFOD2, GFPT1, GFPT2, GFUS, GGH, GK2, GLO1, GLS, GLS2, GLUD1, GLUL, GMPS, GPD2, GPI, GSK3A, GSK3B, HADH, HADHA, HADHB, HAGH, HAGHL, HCN1, HCN2, HCN3, HCN4, HIF1A, HIF1AN, HIF3A, HILPDA, HK1, HK2, HK3, HKDC1, HMGCL, HMGCLL1, HMGCR, HMGCS1, HMGCS2, HNF4A, HNF4G, HSPBAP1, HSPBP1, HYOU1, IDH1, IDH2, IMPDH1, IMPDH2, ITPA, KCNMA1, KCNMB1, KCNMB2, KCNMB3, KCNMB4, LDHA, LDHAL6B, LDHB, LDHC, LDHD, LDLR, LDLRAD1, LDLRAD2, LDLRAD3, LDLRAP1, LGSN, LIPA, LIPC, LIPE, LIPF, LIPG, LIPH, LPCAT1, LPL, MAP2K1, MAP2K2, MCEE, MDH1, MDH2, ME1, ME2, ME3, MED1, MEF2A, MEF2C, MEF2D, MMUT, MTOR, NAT9, NDUFS1, NDUFS2, NDUFS3, NDUFS7, NDUFS8, NDUFV1, NDUFV2, NME1, NUDT1, NUDT10, NUDT2, NUDT3, NUDT4, NUDT5, OGDH, OXGR1, PC, PCK1, PCK2, PDE10A, PDE11A, PDE1A, PDE1B, PDE1C, PDE2A, PDE3A, PDE3B, PDE4A, PDE4B, PDE4C, PDE4D, PDE5A, PDE6A, PDE6B, PDE6C, PDE6D, PDE6G, PDE6H, PDE7A, PDE7B, PDE8A, PDE8B, PDE9A, PDHA1, PDHA2, PDHB, PDHX, PDK1, PDP1, PFKFB1, PFKFB2, PFKFB3, PFKFB4, PFKL, PFKM, PFKP, PGD, PGK1, PGLS, PGM1, PIGS, PIGT, PIGU, PIGV, PIGW, PIGX, PIGY, PIGZ, PKM, PMM1, PMM2, PPARA, PPARD, PPARG, PPARGC1A, PPARGC1B, PRKAA1, PRKAA2, PRKAB1, PRKAB2, PRKAG1, PRKAG2, PRKAG3, PSPH, PYCR1, PYCR2, PYCR3, RPE, RPIA, RRM1, RRM2, RRM2B, SCARB1, SCO2, SDHA, SDHB, SDHC, SDHD, SHMT2, SIRT3, SIRT6, SLC12A1, SLC12A2, SLC12A3, SLC12A4, SLC12A6, SLC12A7, SLC12A8, SLC12A9, SLC1A5, SLC25A1, SLC25A11, SLC25A12, SLC25A13, SLC25A14, SLC25A15, SLC25A16, SLC25A17, SLC25A18, SLC25A19, SLC25A2, SLC25A20, SLC25A21, SLC25A22, SLC25A23, SLC25A24, SLC25A25, SLC25A3, SLC25A31, SLC25A4, SLC25A5, SLC25A6, SLC27A1, SLC27A2, SLC27A3, SLC27A4, SLC27A5, SLC27A6, SLC28A1, SLC28A2, SLC28A3, SLC29A1, SLC29A2, SLC29A3, SLC29A4, SLC2A1, SLC2A10, SLC2A12, SLC2A13, SLC2A2, SLC2A3, SLC2A4, SLC2A5, SLC2A6, SLC2A7, SLC2A8, SLC2A9, SLC39A1, SLC39A10, SLC39A11, SLC39A12, SLC39A13, SLC39A14, SLC39A2, SLC39A3, SLC39A4, SLC39A5, SLC39A6, SLC39A7, SLC39A8, SLC39A9, SLC4A1, SLC4A10, SLC4A11, SLC4A1AP, SLC4A2, SLC4A3, SLC4A5, SLC4A7, SLC4A8, SLC4A9, SLC5A1, SLC5A10, SLC5A11, SLC5A12, SLC5A2, SLC5A3, SLC5A4, SLC5A5, SLC5A6, SLC5A7, SLC5A8, SLC5A9, SNCA, SQLE, SRD5A1, SRD5A2, SREBF1, SREBF2, STK11IP, TALDO1, TIGAR, TK1, TKTL1, TP53, TPI1, TTYH3, TYMS, UCK1, UCK2, UCKL1, UQCC1, UQCC2, UQCR10, UQCR11, UQCRB, UQCRC1, UQCRC2, UQCRFS1, UQCRH, UQCRQ, VDAC1

Column: 40170_2023_326_MOESM3_ESM.xlsx-G1_siNT_norm_Run3-siRNA
Genes (53): ABCC2, ABCC3, ABCC5, ABCC6, B4GALT5, COX6A2, COX7C, CPT1C, CPT2, CRAT, CROT, DECR1, DHCR7, DLAT, DLD, ELOB, ENO1, FADS3, FADS6, FASN, GCK, GPI, ITPA, LDLRAD2, LIPA, MDH2, MEF2D, NDUFV2, PDE2A, PDE6H, PDHA1, PDHA2, PDHB, PDHX, PFKFB2, PRKAG1, RRM2B, SCARB1, SHMT2, SIRT6, SLC12A1, SLC25A15, SLC27A6, SLC2A2, SLC39A11, SLC39A14, SLC39A2, SLC39A9, SLC5A6, SREBF2, TALDO1, UQCRC1, UQCRQ

Column: 40170_2023_326_MOESM3_ESM.xlsx-G2_siNT_norm_Run3-siRNA
Genes (81): ACOT12, ACOX2, ACSL6, ACSS1, ALG2, COX4I2, COX5B, COX7B2, DHRS13, DHRS3, DHRSX, ECHS1, EIF4EBP1, ENO3, EPHB2, FA2H, FAAH, FABP2, FADS2, FBP1, FLAD1, G6PC2, G6PD, GAPDH, GLO1, GLS2, GLUL, GSK3A, GSK3B, HADH, HADHA, HADHB, HAGH, HCN1, HCN2, HCN3, HILPDA, HK1, HK2, HKDC1, HMGCLL1, HNF4A, HSPBAP1, HSPBP1, IDH1, IMPDH2, LDHAL6B, LDLRAP1, LGSN, LPCAT1, MDH1, MTOR, NAT9, PCK2, PDK1, PFKL, PGLS, PIGS, PMM2, PYCR2, PYCR3, RPIA, SLC12A4, SLC25A1, SLC25A21, SLC25A25, SLC27A3, SLC28A1, SLC28A2, SLC28A3, SLC29A2, SLC39A3, SLC39A4, SLC39A5, SLC39A6, SLC4A5, SLC5A12, SLC5A9, SNCA, TP53, TYMS

Column: 40170_2023_326_MOESM3_ESM.xlsx-5__all_runs_unnorm-Δ_G1
Genes (113): ABCC2, ABCC3, ABCC5, ABCC6, ACADL, ACADVL, ACSBG1, ACSL1, AHCY, ALG6, ATP5ME, ATP5MF, B4GALT5, BDH1, CLCN3, COX6A2, COX7C, CPT1C, CPT2, CRAT, CROT, CXCR4, DECR1, DECR2, DHCR7, DLAT, DLD, ELOA, ELOB, ENO1, FABP6, FADS1, FADS3, FADS6, FASN, FH, FLVCR1, GCK, GK2, GLUD1, GMPS, GPD2, GPI, HAGH, HMGCR, ITPA, LDHB, LDLR, LDLRAD1, LDLRAD2, LIPA, LIPE, LIPF, MAP2K1, MDH2, MEF2A, MEF2D, MMUT, NDUFV1, NDUFV2, NUDT1, OXGR1, PDE10A, PDE1A, PDE1B, PDE2A, PDE4C, PDE6C, PDE6D, PDE6H, PDE8B, PDHA1, PDHA2, PDHB, PDHX, PFKFB2, PIGU, PIGX, PIGY, PIGZ, PPARD, PPARG, PPARGC1B, PRKAG1, PYCR1, RRM2B, SCARB1, SHMT2, SIRT6, SLC12A1, SLC12A2, SLC12A9, SLC25A15, SLC27A6, SLC2A1, SLC2A2, SLC2A9, SLC39A1, SLC39A11, SLC39A14, SLC39A2, SLC39A7, SLC39A9, SLC4A3, SLC5A1, SLC5A6, SREBF1, SREBF2, TALDO1, TIGAR, UCK2, UQCRC1, UQCRQ

Column: 40170_2023_326_MOESM3_ESM.xlsx-5__all_runs_unnorm-Unnamed_2
Genes (67): ABCC1, ABCC3, ABCC6, ACOT8, AHCY, ATP5PD, B4GALT5, COX6A2, COX7C, CPT1C, CPT2, CRAT, CROT, DECR1, DHCR7, DLAT, DLD, ELOB, ENO1, FA2H, FABP4, FADS1, FADS3, FADS6, GCK, GFOD1, GLUD1, GPI, HAGH, HNF4G, ITPA, KCNMB1, LDLRAD2, LIPA, MEF2D, NDUFV2, PDE2A, PDE6H, PDHA2, PGK1, PRKAG1, PYCR1, SCARB1, SHMT2, SIRT6, SLC12A1, SLC12A3, SLC1A5, SLC25A3, SLC25A6, SLC27A6, SLC2A2, SLC39A1, SLC39A11, SLC39A14, SLC39A2, SLC39A9, SLC4A1, SLC4A11, SLC4A1AP, SLC4A3, SLC5A6, SREBF2, TALDO1, UCK2, UQCRC1, UQCRQ

Column: 40170_2023_326_MOESM3_ESM.xlsx-5__all_runs_unnorm-Unnamed_4
Genes (88): ABCC1, ABCC2, ABCC3, ABCC5, ABCC6, ACOT8, AHCY, ATP5F1D, ATP5MF, ATP5PD, B4GALT3, B4GALT5, COX8A, CPT1C, CPT2, CRAT, CROT, DHRSX, DLAT, ELOB, ENO1, ENO2, FABP6, FABP7, FADS2, FADS6, FASN, FLVCR1, G6PC3, GPI, ITPA, KCNMA1, KCNMB1, KCNMB3, KCNMB4, LDLRAD2, MDH2, MED1, MEF2D, NDUFV2, PCK1, PDE2A, PDE4A, PDE6B, PDE6H, PDE8B, PDHA1, PDHA2, PDHB, PDHX, PDP1, PIGU, PRKAB2, PRKAG1, PRKAG2, PRKAG3, PYCR1, RPE, RRM1, RRM2, RRM2B, SCARB1, SHMT2, SIRT6, SLC12A1, SLC12A3, SLC12A7, SLC1A5, SLC25A15, SLC27A6, SLC2A2, SLC39A1, SLC39A11, SLC39A14, SLC39A2, SLC39A9, SLC4A1, SLC4A10, SLC4A11, SLC4A1AP, SLC4A3, SLC5A6, TALDO1, TIGAR, UCK2, UCKL1, UQCRC1, UQCRQ

Column: 40170_2023_326_MOESM3_ESM.xlsx-5__all_runs_unnorm-Δ_G2
Genes (99): ABCC4, ACAA2, ACADS, ACAT2, ACOT12, ACOT6, ACOT8, ACOX2, ACSL6, ACSS1, ALG2, CLCN1, CLCN7, CLCNKA, COX4I2, COX5B, COX7B2, DHRS13, DHRS3, DHRS9, DHRSX, ECHS1, EDEM1, EIF4EBP1, ENO3, EPHB2, FA2H, FAAH, FABP2, FADS2, FBP1, FLAD1, G6PC2, G6PD, GAPDH, GFOD2, GLO1, GLUL, GSK3A, HADHA, HADHB, HCN1, HCN2, HCN3, HILPDA, HK1, HK2, HKDC1, HMGCL, HMGCLL1, HNF4A, HSPBAP1, HSPBP1, IDH1, IMPDH2, KCNMA1, LDHAL6B, MDH1, MTOR, NAT9, PCK2, PDK1, PDP1, PFKL, PGK1, PGLS, PIGS, PMM2, PRKAG2, PRKAG3, PSPH, PYCR2, PYCR3, SLC12A4, SLC25A1, SLC25A12, SLC25A21, SLC25A25, SLC27A3, SLC28A1, SLC28A2, SLC28A3, SLC29A2, SLC2A4, SLC2A8, SLC39A3, SLC39A4, SLC39A5, SLC39A6, SLC39A8, SLC4A5, SLC4A7, SLC5A10, SLC5A12, SLC5A9, SNCA, TP53, TYMS, UQCC2

Column: 40170_2023_326_MOESM3_ESM.xlsx-5__all_runs_unnorm-Unnamed_9
Genes (88): ABCC4, ACAA1, ACAA2, ACACB, ACADL, ACADS, ACADVL, ACOT2, ACOX2, ACSL1, ACSM3, ACSS1, ALDOA, ALG2, ALG3, ALG6, ARHGEF9, ATP5MC3, ATP5ME, ATP5PF, ATP5PO, ATPAF1, ATPAF2, BDH1, BDH2, CLCN1, CLCN4, CLCN6, CLCN7, CLCNKA, COX4I2, COX5B, CXCR4, DHRS13, ENO3, EPHB2, FAAH, FADS2, FLAD1, G6PD, GSK3B, HCN2, HCN3, HILPDA, HK2, HKDC1, HMGCL, HMGCLL1, HMGCR, HMGCS2, HSPBP1, IDH1, LDHAL6B, LDLRAD3, LPCAT1, MAP2K1, MAP2K2, MDH1, ME2, ME3, MTOR, NAT9, NUDT1, NUDT5, OGDH, OXGR1, PDE1A, PDE1B, PDE4B, PDE4C, PDE6G, PDHB, PFKFB2, PFKFB4, PGLS, PIGS, PIGU, PIGX, PIGZ, PPARG, PYCR2, PYCR3, SLC39A3, SLC5A9, SNCA, STK11IP, TP53, TYMS

Column: 40170_2023_326_MOESM3_ESM.xlsx-5__all_runs_unnorm-Unnamed_11
Genes (202): ABCC4, ACAA1, ACAA2, ACACB, ACADL, ACADM, ACADS, ACAT2, ACOT12, ACOT2, ACOT6, ACOX2, ACSBG2, ACSL1, ACSL4, ACSL5, ACSM3, ACSS1, AKT2, AKT3, ALDOA, ALG1, ALG2, ALG6, ARHGEF9, ATP5MC3, ATP5ME, ATP5PB, ATP5PF, ATP5PO, ATPAF1, ATPAF2, B4GALT7, BDH1, CLCN1, CLCN3, CLCN4, CLCN6, CLCN7, CLCNKA, COX4I2, COX5B, COX7A2, COX7B2, CPT1A, CXCR4, CYCS, DHRS1, DHRS3, DHRS9, ECHS1, EDEM1, EDEM2, EDEM3, EIF4EBP1, ELOA, ENO3, FA2H, FABP12, FABP3, FABP4, FADS3, FBP1, FBP2, FH, FLAD1, GAPDH, GCK, GFOD2, GFPT1, GK2, GLO1, GLS, GLS2, GLUL, GPD2, GSK3A, GSK3B, HADH, HADHA, HADHB, HAGH, HCN1, HCN2, HCN3, HCN4, HIF1A, HIF1AN, HIF3A, HILPDA, HK1, HK2, HKDC1, HMGCL, HMGCLL1, HMGCR, HMGCS2, HNF4A, HNF4G, HSPBAP1, HSPBP1, IDH1, IDH2, IMPDH2, LDHA, LDHAL6B, LDHB, LDHD, LDLR, LDLRAD3, LDLRAP1, LGSN, LIPC, LIPF, LPCAT1, LPL, MAP2K2, MDH1, ME2, ME3, MEF2A, NAT9, NDUFS2, NDUFS3, NDUFS8, NDUFV1, NME1, NUDT10, NUDT3, OGDH, PCK2, PDE10A, PDE1A, PDE1B, PDE3B, PDE4B, PDE4C, PDE6D, PDE6G, PDE7B, PDHB, PDK1, PFKFB2, PFKFB4, PFKL, PGLS, PIGS, PIGW, PIGZ, PMM2, PPARA, PPARGC1B, PSPH, PYCR2, PYCR3, RPIA, SDHB, SIRT3, SLC12A2, SLC12A4, SLC12A9, SLC25A1, SLC25A11, SLC25A12, SLC25A16, SLC25A2, SLC25A20, SLC25A21, SLC25A22, SLC25A23, SLC25A25, SLC27A3, SLC27A5, SLC28A1, SLC28A2, SLC28A3, SLC29A2, SLC2A1, SLC2A3, SLC2A4, SLC2A6, SLC2A8, SLC39A3, SLC39A4, SLC39A5, SLC39A6, SLC39A7, SLC39A8, SLC4A5, SLC4A9, SLC5A10, SLC5A12, SLC5A9, SNCA, SREBF1, STK11IP, TK1, TP53, TYMS, UQCRFS1, UQCRH, VDAC1
